Paper: PMC7581944
Source: Rummagene, which extracts columns of genes from supplementary tables. Genes are given as human symbols even where the study used another organism, and not in the table's order.

Column: Table_1.DOCX-0-Gene
Caption: literature review, 16 ABP were previously demonstrated to be involved in mediating EMT processes (**Supplementary Table S1**)  List of 16 ABP’ main function and references  Click here for additional data file
Genes (14): ANLN CFL1 EPN1 EPN2 EPN3 FLNA FLNB FLNC FSCN1 GSN PFN1 PFN2 TAGLN TAGLN2
